Paper: PMC12183159
Source: Rummagene, which extracts columns of genes from supplementary tables. Genes are given as human symbols even where the study used another organism, and not in the table's order.

Column: Supplementaryfile2.xlsx-Sheet_1-Detailed_information_on_drug_targets_and_disease-associated_genes
Genes (2119): A2M, AADAC, AASS, ABAT, ABCA1, ABCA4, ABCB1, ABCB11, ABCB7, ABCC1, ABCC2, ABCC3, ABCC4, ABCC6, ABCC8, ABCC9, ABCD1, ABCD3, ABCG2, ABCG5, ABL1, ABO, ABT1, ACACA, ACADM, ACADSB, ACADVL, ACAN, ACAT1, ACE2, ACER1, ACHE, ACLY, ACMSD, ACO1, ACOT2, ACOX1, ACP1, ACP5, ACR, ACSL3, ACSL5, ACSM2A, ACSM4, ACSM5, ACTA1, ACTB, ACTG1, ACTN2, ACY1, ACYP2, ADA, ADAM12, ADAMTSL1, ADAR, ADCY1, ADCY2, ADCY3, ADCY5, ADCY7, ADCY9, ADCYAP1, ADGRV1, ADH1A, ADH1B, ADH1C, ADH4, ADH5, ADH6, ADH7, ADIPOQ, ADK, ADORA1, ADORA2A, ADPGK, ADPRH, ADPRS, ADRA1A, ADRA1B, ADRA1D, ADRA2A, ADRB1, ADRB2, ADRB3, ADSL, AFMID, AFP, AGA, AGK, AGMAT, AGPS, AGTR1, AGXT, AHCY, AHCYL2, AHR, AHSG, AHSP, AIFM1, AK1, AK2, AK6, AKAP13, AKR1A1, AKR1B1, AKR1B10, AKR1C1, AKR1C2, AKT1, AKT2, ALAD, ALAS1, ALDH18A1, ALDH1A1, ALDH1A2, ALDH1A3, ALDH2, ALDH3A1, ALDH5A1, ALDH9A1, ALDOA, ALDOB, ALK, ALOX12, ALOX5, ALPG, ALPL, ALPP, AMACR, AMBP, AMD1, AMHR2, AMPD3, AMT, AMY1A, ANG, ANO1, ANO3, ANP32A, ANPEP, ANTXR2, ANXA1, ANXA11, ANXA3, ANXA5, AOC1, AP2M1, APAF1, APCS, APEH, APEX1, APLN, APOA2, APOA4, APOB, APOC3, APOE, APOH, APP, APRT, APTX, AQP2, AQP3, AQP5, AQP7, AQP8, AQP9, AR, ARF1, ARF6, ARG2, ARHGAP1, ARHGDIB, ARHGEF2, ARRB1, ARSA, ARSB, ARSH, ARVCF, ASAH1, ASAH2, ASAH2B, ASH1L, ASPA, ASS1, ATAD1, ATF6, ATG14, ATM, ATP10A, ATP12A, ATP13A1, ATP13A2, ATP1A1, ATP1A2, ATP1A3, ATP1B1, ATP2A2, ATP2A3, ATP2B1, ATP2B4, ATP2C1, ATP2C2, ATP4A, ATP5F1A, ATP5MF, ATP5PF, ATP5PO, ATP6AP1, ATP6V0A1, ATP6V0A2, ATP6V0C, ATP6V0D1, ATP6V1A, ATP6V1B1, ATP6V1B2, ATP6V1C1, ATP6V1E1, ATP7A, ATP7B, ATP8A1, ATXN2, ATXN3, AURKA, AURKB, AVP, AZIN2, B2M, B3GALNT1, B4GALT1, B4GALT6, BAAT, BACE1, BAG1, BAP1, BAX, BAZ2B, BCHE, BCL2, BCL2L1, BCR, BDKRB2, BGLAP, BICD1, BIRC2, BLM, BLZF1, BMP2, BMP4, BMP6, BMP7, BMPR1A, BMPR2, BMX, BPGM, BPI, BPNT1, BPNT2, BRAF, BRCA1, BRCA2, BSND, BTD, BTK, BUB1B, C11orf65, C19orf12, C1GALT1, C1QA, C1QB, C1QBP, C1QC, C5AR1, C9orf72, CA1, CA2, CACNA1A, CACNA1B, CACNA1C, CACNA1D, CACNA1F, CACNA1S, CACNB1, CACNB2, CACNB3, CACNB4, CAD, CADM1, CADPS, CALB1, CALB2, CALCA, CALCR, CALCRL, CALD1, CALM1, CALR, CAMK1G, CAMK2A, CAMK2B, CAMK2G, CAMK4, CAMKMT, CAMP, CANT1, CANX, CAPN1, CAPN10, CAPN2, CAPN3, CAPZA2, CAPZB, CARNS1, CASK, CASP1, CASP2, CASP3, CASP4, CASP6, CASP8, CASP9, CASR, CAST, CAV1, CBLIF, CBX1, CBX3, CBX5, CCK, CCKAR, CCL17, CCL19, CCL2, CCL22, CCL26, CCL27, CCL4, CCL7, CCL8, CCN1, CCN2, CCNA2, CCNB1, CCND1, CCND2, CCNT2, CD160, CD2, CD27, CD28, CD34, CD36, CD38, CD4, CD40LG, CD44, CD46, CD55, CD58, CD59, CD63, CD79A, CD80, CD86, CD8A, CD9, CDA, CDC42, CDC42BPG, CDH1, CDIPT, CDK1, CDK11B, CDK12, CDK19, CDK2, CDK20, CDK4, CDK5, CDK6, CDK7, CDK9, CDKN1A, CDKN1B, CDKN1C, CDKN2A, CDKN3, CDS2, CDSN, CDX2, CEACAM3, CEACAM4, CEACAM5, CEACAM6, CEACAM7, CEL, CENPA, CENPE, CEPT1, CERK, CES1, CES2, CFAP20, CFB, CFD, CFH, CFI, CFLAR, CFP, CFTR, CGA, CGB3, CGB5, CGB7, CHAD, CHAT, CHD2, CHD4, CHERP, CHGA, CHI3L1, CHKA, CHKB, CHMP4A, CHPF, CHPF2, CHPT1, CHRD, CHRM1, CHRM2, CHRM3, CHRM4, CHRM5, CHRNA2, CHRNA4, CHSY1, CIB1, CIB2, CIDEB, CKB, CKM, CKMT1A, CKMT1B, CKMT2, CLC, CLCA1, CLCN5, CLCNKB, CLDN14, CLDN16, CLDN19, CLDN2, CLDN3, CLEC11A, CLK1, CLU, CLUH, CMA1, CNGB1, CNNM2, CNNM4, CNTF, COASY, COG2, COL17A1, COL18A1, COL1A1, COL1A2, COL2A1, COL6A2, COL7A1, COMT, CORO1A, COTL1, COX5A, CP, CPNE1, CPNE3, CPOX, CPQ, CPS1, CPT1A, CPT2, CR1, CRAT, CREB1, CRH, CRK, CRP, CRTC1, CRYAA, CS, CSF1, CSF1R, CSK, CSN1S1, CSN2, CSN3, CSNK1A1, CSNK1D, CSNK1G3, CSNK2A1, CSNK2A2, CSNK2B, CSTA, CTDSP1, CTNS, CTPS1, CTRL, CTSA, CTSB, CTSD, CTSG, CTSH, CTSK, CTTN, CUL2, CXADR, CXCL10, CXCR1, CXCR2, CXCR3, CYB561, CYB5A, CYB5R3, CYBA, CYBRD1, CYC1, CYCS, CYP11A1, CYP19A1, CYP1A1, CYP1A2, CYP1B1, CYP24A1, CYP27B1, CYP2A13, CYP2A6, CYP2A7, CYP2B6, CYP2C18, CYP2C19, CYP2C8, CYP2C9, CYP2D6, CYP2E1, CYP2F1, CYP2J2, CYP2S1, CYP3A4, CYP3A43, CYP3A5, CYP3A7, CYP4B1, CYP4X1, CYP4Z1, CYP51A1, CYP7A1, CYSLTR1, D2HGDH, DARS2, DBH, DBT, DCD, DCK, DCLRE1C, DCN, DDAH1, DDB1, DDIT3, DDO, DDR1, DDX1, DDX17, DDX25, DDX3X, DDX46, DEFA1, DEFB1, DEFB4A, DES, DGAT1, DGKB, DGKQ, DGUOK, DHFR, DHODH, DHRS9, DHX15, DHX37, DHX9, DICER1, DLAT, DLD, DLG4, DLK1, DLST, DLX3, DMD, DMGDH, DMP1, DMPK, DNAH8, DNAJA2, DNASE1, DNM1L, DNMT1, DNTT, DOLK, DPAGT1, DPM1, DPM3, DPP4, DPYS, DRD1, DRD2, DRD3, DROSHA, DSP, DSPP, DST, DUSP19, DUT, DYSF, E2F1, E2F4, EDN3, EDNRA, EEA1, EEF1A1, EEF1A2, EEF2, EEF2K, EFS, EGF, EGFR, EGLN1, EGLN2, EGR1, EHHADH, EHMT2, EIF2AK2, EIF2AK3, EIF2S1, EIF2S2, EIF4A1, EIF4A3, EIF4E, EIF4EBP1, EIF4EBP2, EIF4G1, EIF5A, ELN, ELOA, ENO1, ENO3, ENPEP, ENPP3, ENPP7, ENTPD1, ENTPD2, ENTPD3, ENTPD8, EPHA2, EPHA3, EPHA4, EPHA8, EPHB1, EPHB2, EPHB3, EPHB4, EPHX1, EPHX2, EPRS1, EPX, ERAS, ERBB2, ERBB3, ERBB4, ERCC1, ERCC2, ERCC6, ERCC6L, ERN1, ESR1, ETF1, ETFDH, ETS2, ETV7, EXTL3, EYA1, EYA4, EZR, F10, F11, F13A1, F2, F2R, F7, F8, F9, FAAH, FABP1, FABP12, FABP2, FABP3, FABP4, FABP5, FABP6, FAH, FAM111A, FAM162A, FAM20B, FARS2, FAS, FASLG, FASN, FBN1, FBN2, FBP1, FBP2, FCAR, FCER2, FCGR1A, FCGR2A, FCGR3B, FCSK, FDFT1, FECH, FEN1, FFAR2, FGA, FGB, FGF1, FGF2, FGF23, FGF5, FGFR1, FGFR2, FGFR3, FGFR4, FGG, FGR, FH, FHIT, FKBP1B, FLAD1, FLG, FLT3, FLT4, FLVCR2, FMO1, FMO2, FMO3, FMR1, FN1, FNDC4, FOLH1, FOLR1, FOS, FOSL1, FOXG1, FOXO1, FOXP2, FOXP3, FPGS, FPR1, FPR2, FSCN1, FSHR, FTH1, FTL, FUBP1, FUCA2, FURIN, FXN, FXYD1, FXYD2, G3BP2, G6PC1, G6PD, GAA, GABBR1, GABRA1, GABRA3, GAD1, GAD2, GAL, GAL3ST1, GAL3ST3, GALK1, GALR1, GALT, GAMT, GAP43, GAPDH, GAR1, GARS1, GART, GAS1, GAS6, GAST, GATA3, GC, GCA, GCDH, GCG, GCGR, GCH1, GCK, GCKR, GCLC, GDE1, GDF2, GDI1, GDPD3, GEM, GFER, GFM1, GFPT1, GGT1, GH1, GHR, GHRH, GHRL, GJA1, GJA3, GJA8, GJB2, GK, GLA, GLB1, GLO1, GLP1R, GLRX, GLS, GLUD1, GLUL, GMNN, GMPPA, GMPPB, GMPS, GNA11, GNAI1, GNAI2, GNAI3, GNAL, GNAO1, GNAQ, GNAS, GNE, GNMT, GNRH1, GP1BA, GP1BB, GP6, GP9, GPBAR1, GPC3, GPD1, GPHN, GPI, GPLD1, GPR68, GPRC6A, GPT, GPX1, GPX4, GRB2, GRHPR, GRIA1, GRIA2, GRIA3, GRIN1, GRIN2A, GRIN2B, GRIN2C, GRIN2D, GRIN3A, GRIN3B, GRK1, GRK3, GRK6, GRM1, GRM2, GRM3, GRM4, GRM5, GRP, GSK3A, GSK3B, GSN, GSR, GSS, GSTA1, GSTA2, GSTM1, GSTM2, GSTM3, GSTM4, GSTM5, GSTO1, GSTO2, GSTP1, GSTT1, GSTT2, GSTT2B, GSTZ1, GTF2B, GTF2F1, GTF2F2, GTF3C1, GUCA2B, GUCY2D, GUK1, GUSB, GYPA, GYPB, GZMA, GZMB, H1-5, H2AX, H2BC12L, H2BC21, H3C14, H4C16, H6PD, HADHA, HADHB, HAO1, HAS1, HAS2, HAS3, HBA2, HBB, HBG1, HBG2, HCK, HCRT, HCRTR1, HDAC1, HDAC2, HDAC3, HDAC4, HDAC6, HDAC7, HDAC8, HDAC9, HDC, HELLS, HEXB, HFE, HGD, HGF, HIBCH, HIPK2, HK1, HK2, HK3, HKDC1, HLA-B, HLA-C, HLA-DRB1, HLCS, HMBS, HMGB2, HMGCL, HMGCR, HMGN1, HMOX1, HNF1A, HNF1B, HNF4A, HOXD9, HP, HPGD, HPRT1, HPSE, HPX, HRAS, HRG, HRH2, HSD11B1, HSD11B2, HSD17B1, HSD17B10, HSD17B13, HSP90AA1, HSP90AB1, HSP90B1, HSPA1A, HSPA1B, HSPA4, HSPA5, HSPA8, HSPA9, HSPB1, HSPB2, HSPD1, HSPE1, HSPG2, HSPH1, HTN1, HTN3, HTR1A, HTR1B, HTR2A, HTR3A, HTT, HUNK, HYOU1, IAPP, IBSP, ICAM3, IDE, IDH1, IDH2, IDH3A, IDI1, IDUA, IFIH1, IFNA1, IFNA2, IFNB1, IFNG, IGF1, IGF1R, IGF2, IGFBP1, IGFBP3, IGFBP4, IGFBP5, IGFBP6, IGHMBP2, IL13, IL17A, IL18, IL18R1, IL1R1, IL1R2, IL2, IL23A, IL2RA, IL2RB, IL3, IL3RA, IL4, IL4I1, IL5, IL6R, IL7, ILK, IMMT, IMPA1, INPP1, INPP5B, INPP5D, INPP5J, INPPL1, INS, INSR, INTS2, INTS3, INTS4, INTS7, IRS1, ITGA1, ITGA10, ITGA11, ITGA2, ITGA2B, ITGA3, ITGA5, ITGA6, ITGA7, ITGAL, ITGAV, ITGB1, ITGB2, ITGB5, ITGB6, ITGB7, ITIH1, ITIH2, ITK, ITPA, ITPR1, ITPR3, IVL, JAK1, JAK2, JAK3, JUN, JUNB, JUND, KARS1, KAT2A, KAT2B, KCNA1, KCNA5, KCNH1, KCNH2, KCNH5, KCNJ1, KCNJ10, KCNJ11, KCNJ12, KCNJ15, KCNJ2, KCNJ3, KCNJ4, KCNJ5, KCNJ6, KCNK3, KCNK6, KCNMA1, KCNN2, KCNN4, KCNQ1, KCNQ2, KDM4A, KDM4E, KDR, KHSRP, KIF11, KIF1A, KIF2B, KIF5B, KIT, KITLG, KL, KLF6, KLK1, KLK11, KLK15, KLK3, KLK8, KLRK1, KNG1, KRAS, KRIT1, KRT18, KRT8, KRTCAP2, KYNU, LACTB, LALBA, LAMA1, LAMC2, LAMP1, LAP3, LATS1, LATS2, LBR, LCAT, LCK, LCN1, LCP1, LCT, LDLR, LEP, LEPR, LGALS3BP, LGR6, LIF, LIG1, LIG3, LIM2, LIPC, LIPE, LIPF, LIPG, LMNA, LMNB1, LMX1B, LOX, LPA, LPIN1, LPIN3, LPL, LPO, LPXN, LRAT, LRP1, LRP2, LRRK2, LST1, LTB4R, LTC4S, LTF, LYN, LYST, LYZ, LYZL4, M6PR, MADCAM1, MAG, MAGED2, MAGT1, MAOA, MAOB, MAP2, MAP2K1, MAP2K2, MAP2K3, MAP2K4, MAP3K1, MAP3K11, MAP3K12, MAP3K14, MAP3K2, MAP3K7, MAP3K8, MAP3K9, MAPK1, MAPK10, MAPK12, MAPK14, MAPK3, MAPK7, MAPK8, MAPK9, MAPKAPK2, MAPKAPK3, MAPT, MARCKS, MARCO, MARK1, MAST4, MAT1A, MAT2A, MAT2B, MATN1, MB, MBP, MC2R, MC4R, MCCC1, MCCC2, MCL1, MCM7, MCM9, MCOLN1, MCRS1, MDH2, MDK, MDM2, ME1, ME2, MECOM, MEN1, MEPCE, MERTK, MET, METAP2, MFAP2, MGAM, MGLL, MGMT, MGP, MGST1, MID1, MIP, MIPEP, MKI67, MLH1, MLN, MLST8, MME, MMGT1, MMP1, MMP13, MMP3, MNAT1, MOCS1, MOCS2, MPG, MPI, MPO, MSH2, MST1R, MSX2, MT-CO1, MT-CYB, MT1A, MT2A, MT3, MTHFD1, MTHFD1L, MTHFR, MTOR, MTR, MTTP, MUC1, MUC16, MUC2, MUSK, MVK, MYBBP1A, MYC, MYCN, MYH10, MYH11, MYH14, MYH2, MYH3, MYH7, MYL3, MYL9, MYLK3, MYO1A, MYO3A, MYO6, MYO7A, MYO9B, MYOC, MYOG, NAGA, NAGK, NAGLU, NAGS, NAMPT, NAP1L4, NAPA, NAPG, NAPRT, NAT1, NAT2, NCAM1, NCOA1, NDUFS4, NECTIN2, NEDD8, NEFL, NEK3, NEK7, NEU1, NF1, NFE2L2, NGF, NGFR, NID1, NIPA2, NIPAL4, NLRC4, NMB, NME1, NME2, NME4, NMRK1, NMT1, NNMT, NOC2L, NOD2, NOG, NOLC1, NOS1, NOX4, NPM1, NPR1, NPY, NQO1, NR0B1, NR0B2, NR1H2, NR1H3, NR1H4, NR1I2, NR1I3, NR3C2, NRAS, NRCAM, NRG1, NRP1, NRXN1, NSF, NSUN2, NT5C2, NT5C3A, NT5E, NTF3, NTF4, NTMT2, NTRK2, NTRK3, NTS, NUDT15, NUDT2, NYNRIN, OCLN, ODC1, OGDH, OGG1, OLR1, OPA1, OPLAH, OPRK1, OPRL1, OPRM1, OR4D2, OSGEP, OTC, OXA1L, OXT, OXTR, P2RX3, P2RX4, P2RY1, P2RY12, P2RY13, P2RY2, P2RY6, P3H1, P3H2, P3H3, P4HB, P4HTM, PABPN1, PADI4, PAEP, PAICS, PAK1, PAM, PANK2, PAPSS1, PAPSS2, PARD6A, PARG, PARK7, PARP1, PC, PCBD1, PCCA, PCCB, PCDH15, PCK1, PCK2, PCNA, PCSK1, PCYT1A, PCYT1B, PDE12, PDE2A, PDE3B, PDE4A, PDE4B, PDE4D, PDE5A, PDE8A, PDGFA, PDGFRA, PDGFRB, PDHA1, PDIA2, PDK4, PDP1, PDPK1, PDPR, PDXK, PDXP, PDYN, PECAM1, PEMT, PEPC, PEX1, PEX10, PEX12, PEX26, PEX6, PF4, PFAS, PFKFB2, PFKFB3, PFKL, PFKM, PGD, PGK1, PGK2, PGM1, PGR, PGS1, PHB1, PHEX, PHKA1, PHKA2, PHKB, PHKG2, PHOSPHO1, PHYH, PI4KA, PIGR, PIK3C2A, PIK3C2B, PIK3CA, PIK3CB, PIK3CG, PIK3R2, PIKFYVE, PIM1, PIN1, PINK1, PIP5K1C, PIPOX, PITX2, PKIA, PKLR, PKM, PKN1, PKN2, PKP1, PLA2G10, PLA2G1B, PLA2G2A, PLA2G2D, PLA2G2E, PLA2G2F, PLA2G3, PLA2G4A, PLA2G5, PLA2G6, PLA2G7, PLAA, PLAT, PLAU, PLCB1, PLCB4, PLCG1, PLCG2, PLD1, PLD2, PLEK, PLIN1, PLIN2, PLK4, PLN, PLOD1, PLOD2, PLOD3, PLPP3, PLXNC1, PMAIP1, PMM1, PMM2, PMP22, PNKP, PNLIP, PNLIPRP2, PNOC, PNP, PNPLA3, PNPLA4, PNPLA6, POLA1, POLB, POLD1, POLG, POLG2, POLI, POLK, POLR1A, POLR1C, POLR1H, POLR2A, POLR2F, POLR2H, POLR2L, POLR3A, POLR3B, POLR3K, POMC, POMGNT2, POMK, POMT1, POMT2, PON1, POR, PPA1, PPARD, PPARG, PPAT, PPBP, PPIB, PPIG, PPL, PPM1G, PPP1R12A, PPP1R14C, PPP1R2, PPP2CA, PPT1, PRAP1, PRDX1, PRDX5, PRDX6, PREP, PRF1, PRG2, PRKAA1, PRKAA2, PRKAB2, PRKACA, PRKACG, PRKAR1A, PRKCA, PRKCB, PRKCD, PRKCE, PRKCG, PRKCH, PRKCI, PRKCQ, PRKCZ, PRKD1, PRKDC, PRKG1, PRKN, PRL, PRLR, PRM2, PRMT7, PRNP, PROC, PROCR, PRPF8, PRPS1, PRPS2, PRPSAP1, PRPSAP2, PSEN1, PSG2, PSIP1, PSMC6, PSME2, PSPH, PTEN, PTGDS, PTGER1, PTGER4, PTGES3, PTGIR, PTGS1, PTGS2, PTH, PTH1R, PTHLH, PTK2, PTK2B, PTK7, PTP4A1, PTP4A2, PTP4A3, PTPA, PTPN1, PTPN11, PTPN3, PTPN6, PTPRU, PTS, PVALB, PXN, PXYLP1, PYCARD, PYCR2, PYGB, PYGM, PYY, QARS1, QDPR, QPRT, RAB11A, RAB27A, RAB31, RAB3A, RAB4A, RAB5A, RAB6A, RAB7A, RAC2, RAD51, RAF1, RAG1, RAG2, RAI1, RALBP1, RAMP1, RAN, RANBP2, RAP1A, RAP1B, RBP3, RBP4, RDX, RECK, REG1A, RELB, RELN, RET, RFK, RGN, RGS17, RGS4, RHD, RHO, RHOD, RIGI, RIPK1, RIPK2, RIPK3, RIPK4, RMI2, RNASE1, RNASE3, RNASEH2A, RNASEH2B, RNASEH2C, RNASEL, RND3, RNF31, RNPC3, ROCK1, ROR2, RPA1, RPH3A, RPL22, RPS27A, RPS3, RPS6, RPS6KA4, RPS6KA5, RPS6KB1, RPS6KB2, RRM1, RRM2, RRM2B, RS1, RUNX2, RYR1, RYR2, RYR3, S100A1, S100A10, S100A6, S100A7, S100P, SAFB, SAG, SAMHD1, SARDH, SARM1, SARS2, SAT1, SAT2, SBDS, SBK1, SCARB1, SCARB2, SCD, SCG5, SCGB1A1, SCN10A, SCN11A, SCN1A, SCN1B, SCN2A, SCN2B, SCN3A, SCN3B, SCN4A, SCN4B, SCN5A, SCN7A, SCN8A, SCN9A, SCNN1B, SCT, SCUBE1, SDC1, SDHB, SDHD, SELENOP, SELL, SELP, SELPLG, SEPHS1, SEPTIN4, SEPTIN7, SERPINA1, SERPINA3, SERPINA7, SERPINB2, SERPINF2, SERPINH1, SET, SETD2, SFTPD, SGCB, SGPL1, SHBG, SHC1, SHC3, SHH, SHROOM3, SI, SIK2, SLC10A1, SLC10A2, SLC10A7, SLC11A2, SLC12A1, SLC12A2, SLC12A3, SLC13A2, SLC16A1, SLC16A10, SLC17A1, SLC17A5, SLC18A2, SLC18A3, SLC19A1, SLC1A1, SLC1A2, SLC1A3, SLC20A1, SLC20A2, SLC22A11, SLC22A12, SLC22A5, SLC22A6, SLC22A7, SLC22A8, SLC23A1, SLC23A3, SLC24A2, SLC24A3, SLC25A12, SLC25A13, SLC25A17, SLC25A18, SLC25A24, SLC25A3, SLC25A4, SLC25A5, SLC25A6, SLC26A1, SLC26A2, SLC26A3, SLC26A4, SLC26A5, SLC26A6, SLC27A1, SLC2A2, SLC2A3, SLC2A4, SLC2A5, SLC30A4, SLC34A1, SLC36A2, SLC3A1, SLC46A1, SLC4A1, SLC4A4, SLC5A1, SLC5A6, SLC5A7, SLC5A8, SLC6A14, SLC6A3, SLC6A4, SLC6A5, SLC6A9, SLC7A11, SLC7A2, SLC7A6, SLC7A9, SLC8A1, SLC9A1, SLC9A2, SLC9A3, SLCO1A2, SLCO1B1, SLCO1B3, SLCO2A1, SLCO2B1, SLCO4A1, SLN, SLPI, SMAD1, SMAD3, SMARCA4, SMN1, SMN2, SMOX, SMPD1, SMPD2, SMPD3, SMPD4, SMS, SNAP25, SNCA, SNRPA, SOD2, SOD3, SORD, SORT1, SOS1, SOST, SOX9, SP1, SP7, SPAG9, SPG7, SPP1, SPTA1, SPTAN1, SPTBN1, SRF, SRPK1, SRPRA, SRR, SRSF1, SRSF2, SSBP1, SSBP3, SST, ST3GAL4, STAB1, STAT6, STATH, STC1, STING1, STK11, STK16, STK32A, STK38, STK39, STS, STT3B, STX1A, STX2, STX4, SUCLA2, SUCLG1, SULT1E1, SULT2A1, SULT2B1, SUMO1, SUPV3L1, SV2A, SYK, SYP, SYT1, TAC1, TACR1, TACR3, TAF1, TAF10, TAF12, TAF4, TAF5, TAF6, TAF9, TAOK2, TAOK3, TARDBP, TAS2R7, TAT, TBP, TBXA2R, TCEAL1, TCIRG1, TCN2, TCOF1, TDP1, TEC, TERF2, TESC, TET2, TF, TFAP2A, TFF2, TFRC, TG, TGFA, TGFB2, TGFB3, TGFBR1, TGIF1, TGM1, TGM3, THBS1, THPO, THRB, TIAM1, TJP1, TK1, TK2, TKT, TLR7, TMEM94, TMSB4X, TNC, TNFAIP6, TNFRSF10A, TNFRSF10B, TNFRSF11A, TNFRSF11B, TNFSF10, TNFSF11, TNK2, TNNC1, TNNI3, TNNT2, TNP1, TOP1, TOP2A, TOP2B, TP53, TPH1, TPI1, TPM1, TPMT, TPO, TRAF3, TRAP1, TRAPPC10, TRDMT1, TREX1, TRH, TRIM22, TRMT5, TRPC1, TRPC5, TRPC6, TRPC7, TRPM1, TRPM3, TRPM4, TRPM6, TRPM7, TRPV1, TRPV5, TRPV6, TSC2, TSHB, TSPAN32, TSPO, TTBK2, TTN, TTR, TUBA1B, TUBA4A, TUBB, TUFM, TUFT1, TUSC3, TWNK, TXN, TXNRD1, TXNRD2, TYMS, TYR, UBA1, UBB, UBLCP1, UCK2, UCN2, UCP1, UCP2, UCP3, UGCG, UGDH, UGT1A1, UGT1A3, UGT1A4, UGT1A5, UGT1A6, UGT1A7, UGT1A8, UGT1A9, UGT2B15, UGT2B17, UGT2B4, UGT2B7, ULK1, UMPS, UNG, USF1, VASP, VCL, VCP, VDAC1, VDR, VIP, VIPR1, VKORC1, VPS13A, VPS4A, VPS4B, VTN, WARS1, WAS, WFS1, WNK1, WNK3, WNK4, WNT2B, WRN, WT1, WTAP, XBP1, XK, XPC, XRCC1, XRCC6, XYLT2, YBX1, YME1L1, ZAP70, ZFP36L2

Column: Supplementaryfile2.xlsx-Sheet_1-Unnamed_1
Genes (86): ACOD1, AGER, AGRP, ALOX5AP, ANGPT1, ANGPT2, APOD, ARC, ARRDC2, ATF3, ATG5, BCL10, CAMK2D, CH25H, CIRBP, CNR2, COL4A1, CORT, CTCF, CTH, DDC, DDIT4, DIO2, DPYD, EGR2, ELP1, EMP1, EPG5, FKBP5, GSDMD, HAMP, HMGCS2, IFITM2, IFITM3, IGFBP7, IKBKG, IL33, INKA2, ITGAD, ITGAX, ITIH3, JUP, LRG1, LY6S, MAP1LC3A, MIF, MKKS, MOBP, NPAS4, OGA, OGT, ORAI1, PDCD1, PGF, PICK1, PLIN4, PPARGC1B, PRDX2, PTBP1, PTX3, RBM3, RHOJ, ROBO4, ROCK2, S100A9, SELE, SERPINA6, SIRT1, SLC47A1, STAT3, TEK, TFPI, TIMP1, TIPE2, TLR1, TNFAIP3, TNFRSF1A, TNFRSF25, TNFSF14, TRAF6, TREM1, TRIM45, TUBB6, TUG1, WNT5A, XIAP

Column: Supplementaryfile2.xlsx-Sheet_1-Unnamed_2
Genes (128): ACE, ACER2, ADAMTS13, ADCY10, ADM, AGT, ALB, ALPI, ANGPTL4, ANXA2, APC, APOA1, AQP1, AQP4, BDNF, BECN1, C3, C4B, CAT, CBS, CCKBR, CD14, CD274, CD40, CD93, CDH5, CEACAM1, CETP, CHUK, CISH, CRYAB, CSF2, CST3, CTNNB1, CXCL1, CXCL12, CXCL8, DAPK1, EDN1, ELANE, ENG, ENO2, EPO, F3, F5, FLT1, FYN, GFAP, GPX3, GRK2, GRK5, HIF1A, HMGB1, ICAM1, IDO1, IKBKB, IL10, IL1A, IL1B, IL1RN, IL6, IRAK1, ITGA4, ITGAM, ITGB3, ITIH4, LCN2, LGALS3, LTA, MAPK13, MBL2, MMP2, MMP9, MYLK, NFKB1, NFKBIA, NLRP3, NOS2, NOS3, NPPA, NPPB, OVGP1, P2RX7, PLK1, PNPLA2, PPARA, PPM1D, PROS1, PRTN3, RAC1, RELA, REN, RETN, RHOA, S100A11, S100A8, S100B, SERPINC1, SERPINE1, SERPINF1, SFTPB, SGK1, SLC2A1, SOCS3, SOD1, SPARC, SPHK1, SRC, SULT1A1, SULT1A3, TFAM, TGFB1, TGFBR2, TGM2, THBD, TIMP2, TLR4, TLR9, TNF, TNFRSF1B, TXNIP, UGT1A10, UMOD, VCAM1, VEGFA, VIM, VWF, XDH

Column: Supplementaryfile2.xlsx-Sheet3-Detailed_information_on_drug-pathway-target_networks
Genes (43): APC, BDNF, BECN1, CAT, CD14, CD40, CHUK, CSF2, CTNNB1, CXCL1, CXCL12, CXCL8, EDN1, FLT1, GPX3, ICAM1, IKBKB, IL1A, IL1B, IL6, IRAK1, LTA, MAPK13, MMP9, NFKB1, NFKBIA, NLRP3, NOS2, P2RX7, RAC1, RELA, RHOA, SOCS3, SOD1, TGFB1, TGFBR2, TLR4, TLR9, TNF, TNFRSF1B, TXNIP, VCAM1, VEGFA

Column: Supplementaryfile2.xlsx-Sheet4-Abbreviations_full_names_and_functional_classifications_of_key_targets
Genes (10): ALB, CXCL8, ICAM1, IL1B, IL6, MMP9, NFKB1, TGFB1, TNF, VCAM1
